Paper: PMC8166343
Source: Rummagene, which extracts columns of genes from supplementary tables. Genes are given as human symbols even where the study used another organism, and not in the table's order.

Column: BCJ-478-1943-s2.xlsx-Sheet1-Unnamed_1
Caption: specifically, 48 of these proteins possessed the motif at their N-termini (Figure 1C and **Supplementary Table S1**)  Supplementary Table S1
Genes (45): AQP3, ATP1B1, BCL11A, BCL11B, BORCS8-MEF2B, ELOF1, GNL1, GRIA3, GUCY1A2, HIRIP3, HIVEP1, KAT7, LRRC40, MAPK8, MEF2A, MEF2B, MEF2C, MEF2D, MGAM, MSH3, NOL12, PCLAF, POP5, PTGR1, RAB26, RCC2, SALL1, SALL2, SALL3, SALL4, TATDN1, TRPS1, TSHZ1, TSHZ2, TSHZ3, UIMC1, VRK1, ZFPM1, ZFPM2, ZNF207, ZNF296, ZNF513, ZNF521, ZNF821, ZNF827
